Paper: PMC11362529
Source: Rummagene, which extracts columns of genes from supplementary tables. Genes are given as human symbols even where the study used another organism, and not in the table's order.

Column: 41598_2024_70837_MOESM1_ESM.docx-2-Target-gene
Genes (5): HMOX1, NQO1, RPL22, SRSF2, UBQLN1
